Gene lists read by software from the paper's tables and supplementary files (Rummagene). Names were converted to human gene symbols, whatever the organism studied; row order is not kept.

Genes (5): LYAR, NONO, PCBP1, YBX1, YBX3
Column: thnov14p3509s1.pdf-0-Entry_name

Paper: PMC11209708
